Source: Rummagene, which extracts columns of genes from supplementary tables. Genes are given as human symbols even where the study used another organism, and not in the table's order.

Genes (55): AKT1, AMBRA1, ATF5, ATG10, ATG4A, ATG4B, ATG5, ATG7, ATG9A, BAX, BBC3, BCL2, BCL2A1, BCL2L1, BECN1, BNIP3, BNIP3L, CTSB, CTSD, CXCL2, DAPK1, DRAM1, EIF2AK3, GABARAPL1, GADD45B, HIF1A, HMGB1, HRK, ICAM1, JUNB, LAMP1, LAMTOR2, MAP1LC3A, MAP1LC3B, MCL1, MCOLN1, MTOR, NOS2, NPC1, PMAIP1, PRKAB1, PRKAB2, PRKN, PTEN, RPTOR, SESN1, SESN2, SIRT1, SQSTM1, THBS1, ULK1, UVRAG, VPS11, VPS18, WIPI1
Column: 42003_2021_1651_MOESM5_ESM.xlsx-Autophagy_Gene_Lists-Autophage_Genes
Caption: Given the close correlation between Kaiso and the LC**3**  Supplementary Data 3

Genes (35): ARHGAP24, ATF4, ATF5, ATF6, ATP6V1A, CDKN2A, CEBPB, DDIT3, EGR1, ESR2, FOXO1, FOXO3, FOXO4, GATA1, GATA4, GLI2, HEY2, HIF1A, HSF1, IMPA2, IRF1, JUN, NR1H4, NR2C2, PDX1, PML, SIM2, SOX2, SREBF2, STAT1, STAT3, TFEB, XBP1, YWHAZ, ZKSCAN3
Column: 42003_2021_1651_MOESM5_ESM.xlsx-Autophagy_Gene_Lists-Autophage_Transcription_Regulators
Caption: Given the close correlation between Kaiso and the LC**3**  Supplementary Data 3

Genes (88): AKT1, AMBRA1, ARHGAP24, ATF4, ATF5, ATF6, ATG10, ATG4A, ATG4B, ATG5, ATG7, ATG9A, ATP6V1A, BAX, BBC3, BCL2, BCL2A1, BCL2L1, BECN1, BNIP3, BNIP3L, CDKN2A, CEBPB, CTSB, CTSD, CXCL2, DAPK1, DDIT3, DRAM1, EGR1, EIF2AK3, ESR2, FOXO1, FOXO3, FOXO4, GABARAPL1, GADD45B, GATA1, GATA4, GLI2, HEY2, HIF1A, HMGB1, HRK, HSF1, ICAM1, IMPA2, IRF1, JUN, JUNB, LAMP1, LAMTOR2, MAP1LC3A, MAP1LC3B, MCL1, MCOLN1, MTOR, NOS2, NPC1, NR1H4, NR2C2, PDX1, PMAIP1, PML, PRKAB1, PRKAB2, PRKN, PTEN, RPTOR, SESN1, SESN2, SIM2, SIRT1, SOX2, SQSTM1, SREBF2, STAT1, STAT3, TFEB, THBS1, ULK1, UVRAG, VPS11, VPS18, WIPI1, XBP1, YWHAZ, ZKSCAN3
Column: 42003_2021_1651_MOESM5_ESM.xlsx-Autophagy_Gene_Lists-Total_List
Caption: Given the close correlation between Kaiso and the LC**3**  Supplementary Data 3

Genes (723): A2M, ABCB1, ABL1, ADA, ADORA2A, AICDA, AIRE, AKT3, ALCAM, AMBP, ANP32B, ANXA1, APOE, APP, ARG1, ARG2, ATF1, ATF2, ATG10, ATG12, ATG16L1, ATG5, ATG7, ATM, AXL, BAGE, BATF, BAX, BCL10, BCL2, BCL2L1, BCL6, BID, BIRC5, BLK, BLNK, BMI1, BST1, BST2, BTK, BTLA, C1QA, C1QB, C1QBP, C1R, C1S, C2, C3, C3AR1, C4B, C4BPA, C5, C6, C7, C8A, C8B, C8G, C9, CAMP, CARD11, CARD9, CASP1, CASP10, CASP3, CASP8, CCL1, CCL11, CCL13, CCL14, CCL15, CCL16, CCL17, CCL18, CCL19, CCL2, CCL20, CCL21, CCL22, CCL23, CCL24, CCL25, CCL26, CCL27, CCL28, CCL3, CCL3L1, CCL4, CCL5, CCL7, CCL8, CCND3, CCR1, CCR2, CCR3, CCR4, CCR5, CCR6, CCR7, CCR9, CCRL2, CD14, CD160, CD163, CD164, CD180, CD19, CD1A, CD1B, CD1C, CD1D, CD1E, CD2, CD200, CD207, CD209, CD22, CD24, CD244, CD247, CD27, CD274, CD276, CD28, CD33, CD34, CD36, CD37, CD38, CD3D, CD3E, CD3G, CD4, CD40, CD40LG, CD44, CD46, CD47, CD48, CD5, CD53, CD55, CD58, CD59, CD6, CD63, CD68, CD7, CD70, CD74, CD79A, CD79B, CD80, CD81, CD83, CD84, CD86, CD8A, CD8B, CD9, CD96, CD99, CDH1, CDH5, CDK1, CDKN1A, CEACAM1, CEACAM6, CEACAM8, CEBPB, CFB, CFD, CFI, CFP, CHIT1, CHUK, CKLF, CLEC4A, CLEC4C, CLEC5A, CLEC6A, CLEC7A, CLU, CMA1, CMKLR1, COL3A1, COLEC12, CR1, CR2, CREB1, CREB5, CREBBP, CRP, CSF1, CSF1R, CSF2, CSF2RB, CSF3, CSF3R, CT45A1, CTAG1B, CTAGE1, CTCFL, CTLA4, CTSG, CTSH, CTSL, CTSS, CTSW, CX3CL1, CX3CR1, CXCL1, CXCL10, CXCL11, CXCL12, CXCL13, CXCL14, CXCL16, CXCL2, CXCL3, CXCL5, CXCL6, CXCL8, CXCL9, CXCR1, CXCR2, CXCR3, CXCR4, CXCR5, CXCR6, CYFIP2, CYLD, DDX43, DEFB1, DMBT1, DOCK9, DPP4, DUSP4, DUSP6, EBI3, ECSIT, EGR1, EGR2, ELANE, ELK1, ENG, ENTPD1, EOMES, EP300, EPCAM, ETS1, EWSR1, F12, F13A1, F2RL1, FADD, FAS, FCER1A, FCER1G, FCER2, FCGR1A, FCGR2A, FCGR2B, FCGR3A, FEZ1, FLT3, FLT3LG, FN1, FOS, FOXJ1, FOXP3, FPR2, FUT5, FUT7, FYN, GAGE1, GATA3, GNLY, GPI, GTF3C1, GZMA, GZMB, GZMH, GZMK, GZMM, HAMP, HAVCR2, HCK, HLA-A, HLA-B, HLA-C, HLA-DMA, HLA-DMB, HLA-DOB, HLA-DPA1, HLA-DPB1, HLA-DQA1, HLA-DQB1, HLA-DRA, HLA-DRB3, HLA-DRB4, HLA-E, HLA-G, HMGB1, HRAS, HSD11B1, ICAM1, ICAM2, ICAM3, ICAM4, ICOS, ICOSLG, IDO1, IFI16, IFI27, IFI35, IFIH1, IFIT1, IFIT2, IFITM1, IFITM2, IFNA1, IFNA17, IFNA2, IFNA7, IFNA8, IFNAR1, IFNAR2, IFNB1, IFNG, IFNGR1, IFNL1, IFNL2, IGF1R, IGF2R, IGLL1, IKBKB, IKBKE, IKBKG, IL10, IL10RA, IL11, IL11RA, IL12A, IL12B, IL12RB1, IL12RB2, IL13, IL13RA1, IL13RA2, IL15, IL15RA, IL16, IL17A, IL17B, IL17F, IL17RA, IL17RB, IL18, IL18R1, IL18RAP, IL19, IL1A, IL1B, IL1R1, IL1R2, IL1RAP, IL1RAPL2, IL1RN, IL2, IL21, IL21R, IL22, IL22RA1, IL22RA2, IL23A, IL23R, IL24, IL25, IL26, IL27, IL2RA, IL2RB, IL2RG, IL3, IL32, IL33R, IL34, IL36R, IL3RA, IL4, IL4R, IL5, IL5RA, IL6, IL6R, IL6ST, IL7, IL7R, IL9, ILF3, INPP5D, IRAK1, IRAK2, IRAK4, IRF1, IRF2, IRF3, IRF4, IRF5, IRF7, IRF8, IRGM, ISG15, ISG20, ITCH, ITGA1, ITGA2, ITGA2B, ITGA4, ITGA5, ITGA6, ITGAE, ITGAL, ITGAM, ITGAX, ITGB1, ITGB2, ITGB3, ITGB4, ITK, JAK1, JAK2, JAK3, JAM3, JAML, KIR3DL1, KIR3DL2, KIR3DL3, KIT, KLRB1, KLRC1, KLRC2, KLRD1, KLRF1, KLRG1, KLRK1, LAG3, LAIR2, LAMP1, LAMP2, LAMP3, LBP, LCK, LCN2, LGALS3, LIF, LILRA1, LILRA4, LILRA5, LILRB1, LILRB2, LILRB3, LRP1, LRRN3, LTA, LTB, LTBR, LTF, LTK, LY86, LY9, LY96, LYN, MAF, MAGEA1, MAGEA12, MAGEA3, MAGEA4, MAGEB2, MAGEC1, MAGEC2, MAP2K1, MAP2K2, MAP2K4, MAP3K1, MAP3K5, MAP3K7, MAP4K2, MAPK1, MAPK11, MAPK14, MAPK3, MAPK8, MAPKAPK2, MARCO, MASP1, MASP2, MAVS, MBL2, MCAM, MEF2C, MEFV, MERTK, MFGE8, MICA, MICB, MIF, MME, MNX1, MPPED1, MR1, MRC1, MS4A1, MS4A2, MSR1, MST1R, MUC1, MX1, MYD88, NCAM1, NCF4, NCR1, NEFL, NFATC1, NFATC2, NFATC3, NFATC4, NFKB1, NFKB2, NFKBIA, NLRC5, NLRP3, NOD1, NOD2, NOS2, NOTCH1, NRP1, NT5E, NUP107, OAS3, OSM, PASD1, PAX5, PBK, PDCD1, PDCD1LG2, PDGFC, PDGFRB, PECAM1, PIK3CD, PIK3CG, PIN1, PLA2G1B, PLA2G6, PLAU, PLAUR, PMCH, PNMA1, POLR1G, POU2AF1, POU2F2, PPARG, PPBP, PRAME, PRF1, PRG2, PRKCD, PRKCE, PRM1, PSEN1, PSEN2, PSMB10, PSMB7, PSMB8, PSMB9, PSMD7, PTGDR2, PTGS2, PTPRC, PVR, PYCARD, RAG1, REL, RELA, RELB, REPS1, RIGI, RIPK2, ROPN1, RORA, RORC, RPS6, RRAD, RUNX1, RUNX3, S100A12, S100A7, S100A8, S100B, SAA1, SBNO2, SELE, SELL, SELPLG, SEMG1, SERPINB2, SERPING1, SH2B2, SH2D1A, SH2D1B, SIGIRR, SIGLEC1, SLAMF1, SLAMF6, SLAMF7, SLC11A1, SMAD2, SMAD3, SMPD3, SOCS1, SPA17, SPACA3, SPANXB1, SPINK5, SPN, SPO11, SPP1, SSX1, SSX4, ST6GAL1, STAT1, STAT2, STAT3, STAT4, STAT5B, STAT6, SYCP1, SYK, SYT17, TAB1, TAL1, TANK, TAP1, TAP2, TAPBP, TARP, TBK1, TBX21, TCF7, TFE3, TFEB, TFRC, TGFB1, TGFB2, THBD, THBS1, THY1, TICAM1, TICAM2, TIGIT, TIRAP, TLR1, TLR10, TLR2, TLR3, TLR4, TLR5, TLR6, TLR7, TLR8, TLR9, TMEFF2, TNF, TNFAIP3, TNFRSF10B, TNFRSF10C, TNFRSF11A, TNFRSF11B, TNFRSF12A, TNFRSF13B, TNFRSF13C, TNFRSF14, TNFRSF17, TNFRSF18, TNFRSF1A, TNFRSF1B, TNFRSF4, TNFRSF8, TNFRSF9, TNFSF10, TNFSF11, TNFSF12, TNFSF13, TNFSF13B, TNFSF14, TNFSF15, TNFSF18, TNFSF4, TNFSF8, TOLLIP, TP53, TPSAB1, TPTE, TRAF2, TRAF3, TRAF6, TREM1, TREM2, TTK, TXK, TXNIP, TYK2, UBC, ULBP2, USP9Y, VCAM1, VEGFA, VEGFC, XCL2, XCR1, YTHDF2, ZAP70, ZNF205
Column: 42003_2021_1651_MOESM9_ESM.xlsx-Sheet1-Gene
Caption: RNA-seq data are available at SRA archives https://www.ncbi.nlm.nih.gov/sraSRP1582**7**  Supplementary Data 7

Paper: PMC7851134
